Paper: PMC12378373
Source: Rummagene, which extracts columns of genes from supplementary tables. Genes are given as human symbols even where the study used another organism, and not in the table's order.

Column: ALZ-21-e70627.nxml-TABLE_4-Nearest_gene
Genes (5): CDK7, EFEMP1, LDLRAD3, NOL4, SPTB

Column: ALZ-21-e70627-s002.docx-0-Gene
Genes (24): ABCA7, ACE, ADAM10, ADAMTS1, APOE, BIN1, CASS4, CD2AP, CLU, CR1, ECHDC3, EPHA1, FERMT2, HLA-DRB1, INPP5D, IQCK, MS4A2, OARD1, PICALM, PTK2B, SLC24A4, SORL1, TREM2, WWOX
